Gene lists read by software from the paper's tables and supplementary files (Rummagene). Names were converted to human gene symbols, whatever the organism studied; row order is not kept.

Genes (5): MXRA8, MUC1, EGFR, MUC4, MXD4
Column: pone.0040157.pdf-3-Unnamed_0

Genes (14): HOXD13, PLK1, TWIST1, FLT1, LLGL2, CLDN18, PSCA, SERPINB5, SH3GLB1, LCN2, KRT20, S100A6, L1CAM, CNN1
Column: pone.0040157.pdf-6-Biomarker_identified

Paper: PMC3391218
